Paper: PMC6319609
Source: Rummagene, which extracts columns of genes from supplementary tables. Genes are given as human symbols even where the study used another organism, and not in the table's order.

Column: NIHMS77628-supplement-Supplementary_Table_3.xlsx-using_padj_below_0_05-Genes_from_our_AS_d7_list_which_are_direct_Ascl1-targets
Caption: neural stem cell target genes between dpi 2 and 7 (Supplementary Fig. 1b and **Supplementary Table 3**)
Genes (47): KDM6B BCL6 PKIA GALNT18 CBFA2T3 APBA2 SEZ6L SBK1 DCX AUTS2 GADD45G RHBDL3 TUBB2A RCOR2 RASSF4 DPYSL4 SYT9 ID2 RASL11B HEY1 ELAVL4 HES5 KCNIP3 TUBB2B DLL3 LRRN3 CAMK2N1 ATOH8 DUSP10 HES6 NIN TOX3 TRIT1 DLL1 PROX1 BTG1 MYT1 PCDH10 SLC35F1 BCL11B SLAIN1 RGS16 PHC2 CEMIP2 KALRN APCDD1 IGFBPL1

Column: NIHMS77628-supplement-Supplementary_Table_3.xlsx-using_padj_below_0_05-Unnamed_2
Caption: neural stem cell target genes between dpi 2 and 7 (Supplementary Fig. 1b and **Supplementary Table 3**)
Genes (15): CBFA2T3 ATOH8 DLL3 HEY1 RASL11B SEMA6B ESYT3 KCNIP3 ID2 HES6 ID1 CDKN1C PROX1 SLAIN1 DLL1

Column: NIHMS77628-supplement-Supplementary_Table_3.xlsx-using_padj_below_0_05-Unnamed_3
Caption: neural stem cell target genes between dpi 2 and 7 (Supplementary Fig. 1b and **Supplementary Table 3**)
Genes (11): KCNIP3 HEY1 CBFA2T3 ID2 PROX1 ATOH8 DLL1 DLL3 RASL11B SLAIN1 HES6

Column: NIHMS77628-supplement-Supplementary_Table_3.xlsx-using_padj_below_0_05-Unnamed_4; NIHMS77628-supplement-Supplementary_Table_3.xlsx-Sheet1-Unnamed_5
Caption: neural stem cell target genes between dpi 2 and 7 (Supplementary Fig. 1b and **Supplementary Table 3**)
Genes (6): HEY1 E2F1 PROX1 SYT9 APCDD1 HES6

Column: NIHMS77628-supplement-Supplementary_Table_3.xlsx-using_padj_below_0_05-Unnamed_5
Caption: neural stem cell target genes between dpi 2 and 7 (Supplementary Fig. 1b and **Supplementary Table 3**)
Genes (20): E2F1 CEMIP2 TUBB2B HES6 HEY1 PPP2R2B ATOH8 ID2 PKIA BCL6 GALNT18 CAMK2N1 SHISA2 BTG1 DLL1 DUSP10 RGS16 GADD45G PROX1 HES5

Column: NIHMS77628-supplement-Supplementary_Table_3.xlsx-using_padj_below_0_05-Unnamed_6
Caption: neural stem cell target genes between dpi 2 and 7 (Supplementary Fig. 1b and **Supplementary Table 3**)
Genes (18): ATOH8 HEY1 PPP2R2B ESYT3 PVALB SEMA6B KCNIP3 TBC1D9 BCL2L11 RASL11B ID2 CBFA2T3 CDKN1C PROX1 DLL3 ID1 DUSP10 HES6

Column: NIHMS77628-supplement-Supplementary_Table_3.xlsx-using_padj_below_0_05-Unnamed_7
Caption: neural stem cell target genes between dpi 2 and 7 (Supplementary Fig. 1b and **Supplementary Table 3**)
Genes (7): ID2 PROX1 PPP2R2B HEY1 DUSP10 HES6 ATOH8

Column: NIHMS77628-supplement-Supplementary_Table_3.xlsx-Sheet1-Unnamed_1
Caption: neural stem cell target genes between dpi 2 and 7 (Supplementary Fig. 1b and **Supplementary Table 3**)
Genes (13): DLL3 ESYT3 CDKN1C PPP2R2B SEMA6B ATOH8 ID1 KCNIP3 HES6 CBFA2T3 PROX1 RASL11B ID2

Column: NIHMS77628-supplement-Supplementary_Table_3.xlsx-Sheet1-Unnamed_3
Caption: neural stem cell target genes between dpi 2 and 7 (Supplementary Fig. 1b and **Supplementary Table 3**)
Genes (15): PROX1 ID2 RGS16 GADD45G CAMK2N1 BTG1 HES6 DLL1 ATOH8 PKIA TUBB2B PPP2R2B GALNT18 HES5 HEY1

Column: NIHMS77628-supplement-Supplementary_Table_3.xlsx-Sheet1-Unnamed_4
Caption: neural stem cell target genes between dpi 2 and 7 (Supplementary Fig. 1b and **Supplementary Table 3**)
Genes (8): ATOH8 ID1 RASL11B HEY1 HES6 CBFA2T3 KCNIP3 PROX1

Column: NIHMS77628-supplement-Supplementary_Table_3.xlsx-Sheet1-Unnamed_6
Caption: neural stem cell target genes between dpi 2 and 7 (Supplementary Fig. 1b and **Supplementary Table 3**)
Genes (42): DLL1 PCDH10 ELAVL4 SEZ6L CAMK2N1 HES5 HES6 APCDD1 KCNIP3 CEMIP2 RASL11B CBFA2T3 BTG1 LRRN3 SYT9 GALNT18 SBK1 GADD45G KALRN IGFBPL1 DLL3 MYT1 RGS16 TUBB2B SLC35F1 ATOH8 TOX3 DCX HEY1 DUSP10 DPYSL4 BCL6 PROX1 NIN RASSF4 SLAIN1 PHC2 AUTS2 RHBDL3 BCL11B ID2 PKIA

Column: NIHMS77628-supplement-Supplementary_Table_4.xlsx-Group_1_pericytes-GO_0030198
Caption: 1 and group 2 pericytes, with differentially enriched GO terms (Supplementary Fig. 2c and **Supplementary Table 4**)
Genes (17): MFAP5 SPINT2 ITGB4 RECK TIMP2 SULF1 SFRP2 OLFML2A FBN2 JAM3 ELN SULF2 ITGA6 CCN2 JAM2 PHLDB2 TNFRSF11B

Column: NIHMS77628-supplement-Supplementary_Table_4.xlsx-Group_1_pericytes-GO_0045669
Caption: 1 and group 2 pericytes, with differentially enriched GO terms (Supplementary Fig. 2c and **Supplementary Table 4**)
Genes (5): BMPR1B MEF2C BMP4 FBN2 SFRP2

Column: NIHMS77628-supplement-Supplementary_Table_4.xlsx-Group_1_pericytes-GO_0007160
Caption: 1 and group 2 pericytes, with differentially enriched GO terms (Supplementary Fig. 2c and **Supplementary Table 4**)
Genes (7): ITGB4 ITGA6 JAM3 PXN S100A10 PHLDB2 CCN2

Column: NIHMS77628-supplement-Supplementary_Table_4.xlsx-Group_1_pericytes-GO_1903115
Caption: 1 and group 2 pericytes, with differentially enriched GO terms (Supplementary Fig. 2c and **Supplementary Table 4**)
Genes (6): TNNT2 ATP1A2 PKP2 DSP FLNA TNNC1

Column: NIHMS77628-supplement-Supplementary_Table_4.xlsx-Group_2_pericytes-GO_0050918
Caption: 1 and group 2 pericytes, with differentially enriched GO terms (Supplementary Fig. 2c and **Supplementary Table 4**)
Genes (5): WNT5A NRP1 ANGPT1 CXCL12 ANGPT2

Column: NIHMS77628-supplement-Supplementary_Table_4.xlsx-Group_2_pericytes-GO_0060337
Caption: 1 and group 2 pericytes, with differentially enriched GO terms (Supplementary Fig. 2c and **Supplementary Table 4**)
Genes (5): STAT2 WNT5A XAF1 IFITM1 BST2

Column: NIHMS77628-supplement-Supplementary_Table_4.xlsx-Group_2_pericytes-GO_0071560
Caption: 1 and group 2 pericytes, with differentially enriched GO terms (Supplementary Fig. 2c and **Supplementary Table 4**)
Genes (7): ZFP36L1 PPM1A WNT5A ITGA8 COL4A2 TGFB3 PEG10

Column: NIHMS77628-supplement-Supplementary_Table_6.xlsx-pericyte_signature_genes-The_following_genes_were_used_to_calculate_the_pericyte_signature
Caption: FPKM expression values of each gene in a set of genes comprising a signature (**Supplementary Table 6**)
Genes (10): LUM COL1A1 CAV1 BGN PDGFRB DCN TAGLN MGP COL6A1 IFITM2

Column: NIHMS77628-supplement-Supplementary_Table_6.xlsx-mesodermal_signature_genes-The_following_genes_were_used_to_calculate_the_mesoderm_signature
Caption: FPKM expression values of each gene in a set of genes comprising a signature (**Supplementary Table 6**)
Genes (10): SCN7A MUSTN1 RUNX3 CBFA2T3 LY6D DES SLC22A6 SLC22A8 INSRR CHAD

Column: NIHMS77628-supplement-Supplementary_Table_6.xlsx-pan-neuronal_signature_genes-The_following_genes_were_used_to_calculate_the_pan-neuronal_signature
Caption: FPKM expression values of each gene in a set of genes comprising a signature (**Supplementary Table 6**)
Genes (10): INSM1 NRCAM HES6 GRIK2 SOX6 EPHB1 NEUROG2 PROX1 GADD45G MYT1

Column: NIHMS77628-supplement-Supplementary_Table_6.xlsx-GABAergic_signature_genes-The_following_genes_were_used_to_calculate_the_GABAergic_signature
Caption: FPKM expression values of each gene in a set of genes comprising a signature (**Supplementary Table 6**)
Genes (7): DLX1 DLX5 SATB1 GABRA3 SLC32A1 GAD1 DLX2

Column: NIHMS77628-supplement-Supplementary_Table_2.xlsx-Ascl1-D2-GO_0001822
Caption: can be reprogrammed into iNs via forced expression of the transcription factors Ascl1 and Sox**2**
Genes (14): BMP6 SDC1 NOTCH1 ID2 SOX4 MME PODXL AGTR1 CD24 ID3 WFS1 PROX1 SERPINF1 CDKN1C

Column: NIHMS77628-supplement-Supplementary_Table_2.xlsx-Ascl1-D2-GO_0045747
Caption: can be reprogrammed into iNs via forced expression of the transcription factors Ascl1 and Sox**2**
Genes (5): JAG2 NOTCH1 DLL4 LFNG ASCL1

Column: NIHMS77628-supplement-Supplementary_Table_2.xlsx-Ascl1-D2-GO_0043433
Caption: can be reprogrammed into iNs via forced expression of the transcription factors Ascl1 and Sox**2**
Genes (7): ID2 PROX1 SFRP4 PTGIS ID1 ID3 WFS1

Column: NIHMS77628-supplement-Supplementary_Table_2.xlsx-Ascl1-D2-GO_2000179
Caption: can be reprogrammed into iNs via forced expression of the transcription factors Ascl1 and Sox**2**
Genes (5): DLL4 NES NOTCH1 PROX1 ASCL1

Column: NIHMS77628-supplement-Supplementary_Table_2.xlsx-Ascl1-D2-GO_0045668
Caption: can be reprogrammed into iNs via forced expression of the transcription factors Ascl1 and Sox**2**
Genes (5): ID3 NOTCH1 ID1 CHRD ID2

Column: NIHMS77628-supplement-Supplementary_Table_2.xlsx-Ascl1-D2-GO_0006836
Caption: can be reprogrammed into iNs via forced expression of the transcription factors Ascl1 and Sox**2**
Genes (7): SLC6A1 SLC6A13 SYTL5 RIMS3 SLC6A12 ATP1A2 SLC17A7

Column: NIHMS77628-supplement-Supplementary_Table_2.xlsx-Ascl1-D2-GO_0048663
Caption: can be reprogrammed into iNs via forced expression of the transcription factors Ascl1 and Sox**2**
Genes (5): ID2 NOTCH1 JAG2 ASCL1 DLL4

Column: NIHMS77628-supplement-Supplementary_Table_2.xlsx-AS-D2-GO_0021954
Caption: can be reprogrammed into iNs via forced expression of the transcription factors Ascl1 and Sox**2**
Genes (6): MAP2 NTRK2 ASCL1 BTG2 EPHB1 SOX1

Column: NIHMS77628-supplement-Supplementary_Table_2.xlsx-AS-D2-GO_0045665
Caption: can be reprogrammed into iNs via forced expression of the transcription factors Ascl1 and Sox**2**
Genes (9): ID4 SPP1 LRP4 ASCL1 DLL1 HES5 OMG SOX2 ID2

Column: NIHMS77628-supplement-Supplementary_Table_2.xlsx-AS-D2-GO_0010595
Caption: can be reprogrammed into iNs via forced expression of the transcription factors Ascl1 and Sox**2**
Genes (7): ATOH8 RHOB CCBE1 KDR PRKD1 EDN1 PROX1

Column: NIHMS77628-supplement-Supplementary_Table_2.xlsx-AS-D2-GO_0007155
Caption: can be reprogrammed into iNs via forced expression of the transcription factors Ascl1 and Sox**2**
Genes (31): CLDN5 IL36B DPP4 EPHB1 ADA FAT3 VIT DLL1 CD24 PCDH19 NEDD9 ITGA9 RGMB EZR NCAM1 RHOB OMG CDH15 KDR PGM5 HES5 IL7R NRCAM SOX2 CCL2 ADAM23 CLDN1 SPP1 UBASH3B CDON IGF1

Column: NIHMS77628-supplement-Supplementary_Table_2.xlsx-AS-D2-GO_0001938
Caption: can be reprogrammed into iNs via forced expression of the transcription factors Ascl1 and Sox**2**
Genes (6): SCG2 BMP6 KDR PROX1 PRKD1 CCL2

Column: NIHMS77628-supplement-Supplementary_Table_2.xlsx-Ascl1-D7-GO_0060395
Caption: can be reprogrammed into iNs via forced expression of the transcription factors Ascl1 and Sox**2**
Genes (5): MSTN TGFB3 BMP6 BMP2 ATOH8

Column: NIHMS77628-supplement-Supplementary_Table_2.xlsx-Ascl1-D7-GO_0002067
Caption: can be reprogrammed into iNs via forced expression of the transcription factors Ascl1 and Sox**2**
Genes (5): ASCL1 PROX1 BMP6 DLL1 BMP2

Column: NIHMS77628-supplement-Supplementary_Table_2.xlsx-Ascl1-D7-GO_0055008
Caption: can be reprogrammed into iNs via forced expression of the transcription factors Ascl1 and Sox**2**
Genes (5): PROX1 ACTC1 DLL4 BMP2 ANKRD1

Column: NIHMS77628-supplement-Supplementary_Table_2.xlsx-Sox2-D7-GO_0007399
Caption: can be reprogrammed into iNs via forced expression of the transcription factors Ascl1 and Sox**2**
Genes (31): PRKD1 TAGLN3 SERPINE2 GDA NRCAM ZNF521 HES6 CXCL1 SOX2 LRP4 PROX1 EGR2 CNR1 SDK1 SOX1 NPTX1 COL2A1 E2F1 MYO1D RGS9 APCDD1 ARHGAP26 CTHRC1 UNC5D KIRREL3 CCL2 SPP1 CSGALNACT1 DKK1 ADAM23 ENC1

Column: NIHMS77628-supplement-Supplementary_Table_2.xlsx-Sox2-D7-GO_0007417
Caption: can be reprogrammed into iNs via forced expression of the transcription factors Ascl1 and Sox**2**
Genes (15): MYO1D ADAM23 PROX1 SOX1 TAGLN3 UNC5D COL2A1 KIRREL3 NRCAM DKK1 EGR2 NPTX1 SERPINE2 E2F1 SOX2

Column: NIHMS77628-supplement-Supplementary_Table_2.xlsx-Sox2-D7-GO_0030166
Caption: can be reprogrammed into iNs via forced expression of the transcription factors Ascl1 and Sox**2**
Genes (5): FOXL1 IGF1 CSGALNACT1 B3GAT1 HS6ST2

Column: NIHMS77628-supplement-Supplementary_Table_2.xlsx-Sox2-D7-GO_0090090
Caption: can be reprogrammed into iNs via forced expression of the transcription factors Ascl1 and Sox**2**
Genes (5): SFRP4 LRP4 CTHRC1 SOX2 DKK1

Column: NIHMS77628-supplement-Supplementary_Table_2.xlsx-AS-D7-GO_0048715
Caption: can be reprogrammed into iNs via forced expression of the transcription factors Ascl1 and Sox**2**
Genes (6): ID2 HES5 DUSP10 ID4 DLX2 DLX1

Column: NIHMS77628-supplement-Supplementary_Table_2.xlsx-AS-D7-GO_0007417
Caption: can be reprogrammed into iNs via forced expression of the transcription factors Ascl1 and Sox**2**
Genes (68): NHLH2 NNAT SOX4 TAGLN3 DKK1 ADAM23 PLXNA3 DCX COL2A1 PROX1 HELT DLX2 BCL11B MFSD2A EPHB1 SOX6 NRCAM BTG2 CENPF AFF2 PLXNA2 KIF14 SEZ6 ASCL1 CNTNAP2 SYT1 ABAT DLX1 FZD3 ARX SOX2 TFAP2A TMEM108 DLL1 DNER ABCB4 NTRK2 SYNE2 ID4 RFX4 NES SALL1 ID2 DLX5 CTTNBP2 STMN1 PLP1 GNAO1 EGR2 DUSP10 HES5 UNC5D NPTX1 PCDH19 SOX1 CKB TIMP4 MAP2 SLIT1 TBX3 KIRREL3 OXTR CHD7 COL4A1 ISL1 CNTN6 SEZ6L PTPRZ1

Column: NIHMS77628-supplement-Supplementary_Table_2.xlsx-AS-D7-GO_0001764
Caption: can be reprogrammed into iNs via forced expression of the transcription factors Ascl1 and Sox**2**
Genes (13): DCX NRCAM TUBB2B SOX1 NTRK2 UNC5D DCDC2 ASCL1 ARX DNER FZD3 MATN2 KIRREL3

Column: NIHMS77628-supplement-Supplementary_Table_2.xlsx-AS-D7-GO_0045665
Caption: can be reprogrammed into iNs via forced expression of the transcription factors Ascl1 and Sox**2**
Genes (16): PLXNA3 BCL11A HES5 LRP4 ASCL1 ID4 DPYSL3 ISL1 ID2 SEZ6 DLX1 DLL1 DLX2 SOX2 SPP1 FSTL4

Column: NIHMS77628-supplement-Supplementary_Table_2.xlsx-AS-D7-GO_0008045
Caption: can be reprogrammed into iNs via forced expression of the transcription factors Ascl1 and Sox**2**
Genes (6): ARK2C PLXNA2 SLIT1 KIF5C EGR2 PLXNA3

Column: NIHMS77628-supplement-Supplementary_Table_2.xlsx-AS-D7-GO_0045747
Caption: can be reprogrammed into iNs via forced expression of the transcription factors Ascl1 and Sox**2**
Genes (6): ASCL1 HES5 LFNG MFNG DLL1 CNTN6

Column: NIHMS77628-supplement-Supplementary_Table_2.xlsx-AS-D7-GO_0045666
Caption: can be reprogrammed into iNs via forced expression of the transcription factors Ascl1 and Sox**2**
Genes (27): TIAM1 ENC1 TCF12 DLX2 ANKRD1 PTPRD SYT17 PAK3 ADRA2B DKK1 NRCAM NTRK2 COBL DPYSL3 SERPINF1 KALRN CNR1 PROX1 BCL6 PLXNC1 PRKD1 BMP6 DLX1 ASCL1 SYT1 SEZ6 SEMA4D

Column: NIHMS77628-supplement-Supplementary_Table_2.xlsx-AS-D7-GO_0007155
Caption: can be reprogrammed into iNs via forced expression of the transcription factors Ascl1 and Sox**2**
Genes (69): MYB ITGA9 COL18A1 FAT3 MTSS1 UNC5D MYO10 NEDD9 CLSTN2 KIF14 CD274 AZGP1 KDR HAS2 ADD2 ABAT PLEKHA7 DUSP10 PAK3 EPHB1 COL4A6 GPM6B TIAM1 VIT CYFIP2 NCAM1 ADAM23 CD24 CDH15 PRKX BMX SEMA4D SRPX2 ADA IL7R NUAK1 DDR1 FREM2 CCL2 TESC NRCAM PTPRD BCL6 PLXNC1 CD34 PCDH19 DLL1 UBASH3B SRCIN1 OMD ONECUT2 GLDN SPON1 SPP1 RGMB CLDN5 PGM5 HES5 SDK1 MEGF10 SOX2 CNTNAP2 CTNND2 CNTN6 SOX13 KIRREL3 SPOCK2 IGF1 PCDH10

Column: NIHMS77628-supplement-Supplementary_Table_2.xlsx-AS-D7-GO_0043584
Caption: can be reprogrammed into iNs via forced expression of the transcription factors Ascl1 and Sox**2**
Genes (5): PROX1 ASCL1 RDH10 CHD7 DLX5

Column: NIHMS77628-supplement-Supplementary_Table_2.xlsx-AS-D7-GO_0001822
Caption: can be reprogrammed into iNs via forced expression of the transcription factors Ascl1 and Sox**2**
Genes (24): SOX4 CENPF FRAS1 SALL1 HAS2 CA2 PKD1L3 PRKX PDGFB DLL1 KIRREL3 PROX1 MTSS1 CD24 TFAP2A SERPINF1 LRP4 HES5 ID2 LGR4 BMP6 TFAP2B CD34 RDH10

Column: NIHMS77628-supplement-Supplementary_Table_1.xlsx-Ascl1-D2-id
Caption: both at 2 and 7 dpi (Fig. 1c and Supplementary Fig. 1a, e and **Supplementary Table 1**)
Genes (355): SYTL5 CLEC3B CORO6 SLC41A1 DOCK11 C11orf87 FST PGF MLXIPL GDA DLL4 PTGDR2 PDE1A GOLM1 SYT6 CRHBP ATP1A2 GPR39 NRCAM EFR3B KRT19 LEFTY2 DMPK HERC5 SLC38A3 DPP4 TRIM36 SIRPG BCR KRTAP4-2 ADAMTS12 ALDH1A3 SLC6A1 PTGDS DES TAS1R1 ITGA6 NMRK1 ANXA9 SERPINF1 SSBP3 CIT GALNT7 NNAT ATP13A2 ANGPTL2 ACTC1 MAP1LC3C NREP LCNL1 SLC26A4 FAIM2 RAB26 SLC17A7 TBC1D9 HIP1R SSTR5 ENTPD8 GDF6 RARRES2 GPRC5B CCDC28B KRTAP4-11 HRH1 OLR1 SVEP1 SPON2 RHOBTB3 XPO4 DLL1 CSMD2 GAREM1 MCTP1 ID2 AMPD3 ENC1 PVALB RIMS3 RBP1 ELFN2 HEY1 CD24 ID1 TTLL7 TP53I11 MUSTN1 PTPRU DRP2 PRODH SLC6A12 PALD1 SERPINI1 UBE2QL1 CCDC178 SECTM1 LAMA2 SMIM3 KRTAP4-4 CAPN5 RBM24 NDRG2 CHAD ZP1 ABCA3 SLC6A13 CLSTN2 FERMT1 ATP8A2 CRACR2B NFASC UCP2 HES6 TPPP COL21A1 BSN GASK1B TMT1B FAM24B UNC5D VAV2 ACSF2 KCNIP3 REEP1 CLDN5 P2RY2 NOTCH1 SERINC2 RASL11A SMOC1 CAPS INPP1 RGS2 LRRC8B NINL C7orf57 SORBS1 DIPK1A DUSP10 WNT10B BAALC FNDC5 TMPRSS2 ARHGAP9 LFNG VSTM4 SLC36A1 PTPRE RASSF5 HERPUD1 KANK4 SULT1E1 TPST2 EYS PLA2G4C SH2D6 DLL3 C14orf132 DIPK1B SPIN4 EHD1 ADAM11 RAB30 BMP2 ESYT3 LOC728392 CLIC3 CEP250 ADAMTS14 LRRFIP1 FGFR4 ZDHHC22 MMP15 SPECC1 CBFA2T3 TSPAN33 ANTXR2 SLC38A4 MYCL FGFR2 ARMH4 SLC22A3 FRMPD1 GLUL CDKN1C BLID SCG2 ATOH8 PTGIS GCOM1 RASL11B ARHGAP22 HTRA3 MXRA8 TPPP3 CPPED1 NTRK2 GHR BCL7A CX3CL1 RAB17 ITIH5 CCKBR NTRK1 CHRNA1 PLTP MAP1A TMEM51 GRIN2A PPP1R1B IQSEC1 AGTR1 ZBTB18 GMPR CRACDL ATP8A1 SULT1B1 PADI2 OLFML3 HHIPL2 STOML3 CSPG4 TRIM16 LRRN1 EDA FXYD6 ATP2A3 TMEM158 TLL2 SCN8A PLCL1 YWHAZ ITIH2 RUNX3 STIMATE PTGFR AK5 ARSI FAM174B NCAM1 JAG2 ANKRD1 MARCKSL1 PPL MFAP2 SCN7A ACOT11 ASCL1 LYPD6 NES TNFRSF18 BCL2L11 HHIP MAMDC2 PROX1 PPARG ID3 CHRM1 ASS1 PHC2 ASB9 CCDC88B RANBP3L ITIH4 UBD TPD52 WFIKKN2 DGAT2 SPSB1 MME CDH15 SEMA6B MAT2A ITGA2 SOX13 FREM1 SLC22A8 TMEM47 SLC2A1 LY6D SYNE2 REPS2 CCN2 LRRC15 TNNT2 RGMB RGS3 KRT15 TENT5C EPOR MOB3B PODXL KDR P2RX6 PLEKHH2 ARL4C KIFC3 DYNC1I1 FAM13C CENPF KRTAP1-5 MAN1C1 RGL1 SFRP4 NCKAP5 CHRD THSD7A AKAP19 MYO5C ISG20 IQCN SCN5A FLNC BMF FAM78A SOX21 MYOCD PARP1 PTPRC NMNAT2 BHMT2 MAL MEDAG CDC42EP1 SOX4 ADORA2A PDGFD TAGLN3 SPSB4 FOXL1 IP6K3 EMP1 TSPAN9 SLC7A4 TOP2A FAXDC2 ERMP1 KLHL41 GSG1L SLC16A6 ID4 FAT2 ALDH1L1 COLEC12 HS6ST2 FER1L6 SPTLC2 INSRR BMP6 SDC1 WFS1 PPP2R2B CA7 P2RY14 TMEM255A PTGDR

Column: NIHMS77628-supplement-Supplementary_Table_1.xlsx-Sox2-D2-id
Caption: both at 2 and 7 dpi (Fig. 1c and Supplementary Fig. 1a, e and **Supplementary Table 1**)
Genes (81): E2F1 ACVR2B CHST7 CTHRC1 EPSTI1 RGS2 NR2E3 PLP1 ABCA13 UBD KDR UBASH3B ITGB3 MAB21L3 INHBA CALHM5 LAYN NRCAM CMYA5 DTX4 DIRAS3 ANKRD18A SULF1 ADAM23 PRSS12 CXCL8 EDN1 ATRNL1 ASPNAT EYS HES6 CYP26B1 GBP7 CMTM4 NRG1 PI15 IL1B ENC1 SLC6A1 MCOLN3 FOXL1 SPP1 GPC4 SOX2 CNR1 CACNG4 MFAP5 MAP2 LGI2 NECAB1 SPARCL1 PROX1 MFHAS1 CCL2 RHOB SOX1 GPR161 PLN LONRF2 RUNDC1 RRAGD PGM5 HBB TAGLN3 PDE1C ZNF778 GDA IGF2BP1 SERPINE1 SHISA9 NEDD9 C11orf87 DKK1 CDH10 MAFG MEGF9 LCNL1 SOX6 ARHGAP26 CHN1 NCKAP5

Column: NIHMS77628-supplement-Supplementary_Table_1.xlsx-AS-D2-id
Caption: both at 2 and 7 dpi (Fig. 1c and Supplementary Fig. 1a, e and **Supplementary Table 1**)
Genes (410): COL21A1 LNX1 NCKAP5 ABCA13 SLC2A13 PKIA CTHRC1 MAP2K1 JAKMIP2 CALHM5 MUC6 CLDN1 SDK1 ADAM33 ID2 KCTD13 MUC4 NPL CACNG4 RHOBTB3 ZNF436 DUSP4 MAP1A ASF1B MTURN MCUB ID4 CADM1 TUBB3 MFAP3L EPHB1 NCAM1 RASGEF1B EVI2B RGS16 DPP4 MAB21L3 EPDR1 NAAA NRCAM FRMD3 PTGDR HS3ST1 EGR2 SPC25 ORC4 DENND2A ODF2L CENPP ANKRD36B EYS TSPAN12 RRM2 TFPI2 ARHGEF37 ASPNAT FAT3 RGMB PRKD1 CHST9 BCL11A VIT GPC4 GALNT7 HS6ST2 BTG1 NR2E3 PMCH SPSB4 TSPAN13 PLEKHH2 GALNT5 CMC2 ADO ZFAND5 CRHBP IQGAP2 LAYN FAM222A CLDN5 TRPM3 SCD5 CPED1 SERPINF1 DKK1 SHISA9 IL1B MLLT11 DIPK1A RGS9 KRTAP3-1 CHN1 ITGB8 MAMDC2 OXTR SERINC5 FAM107A FOXL1 SHC4 TUBB2A PTGDR2 CYP3A5 GNRH1 EMCN ADAMTS14 CD34 TRIM16 IFNE MECOM TPPP3 ASCL1 PLS1 ID3 HHIP PSD3 CENPN SYT6 TFAP2B TPM3 SYNPO2L ADA DTNA UBD DUSP10 KHDRBS3 SEMA4D LMCD1 QRICH2 TUBA1A MYCL ADGRL3 G0S2 ANKRD1 ZNF521 GPR161 PRR15 MAP1LC3C MARCHF4 SOX2 SH3BP4 PCDH19 TINAGL1 SOX1 HES5 RHOB RAB3B OSBPL6 GLDN PRTG ITGAV PLEKHA6 C1orf54 PRDM1 SLC34A2 ENC1 STOML3 GHR PRUNE2 ALDH1B1 SGIP1 SLC12A2 CD24 PLP1 NECAB1 ARL6IP5 SHISA2 PACC1 RCN2 TRIM62 SLC40A1 HIF3A TMT1B BLID PTGFR RRAGD FHOD3 CADPS2 BMP6 CSMD2 SYNE2 SPECC1 LFNG CRABP1 LIX1 NANOG ZNF608 TMEM47 LRP4 FAM3C NTRK2 CCBE1 SUSD6 NOTCH2 PGM5 SPP1 SFRP4 SUB1 PPFIBP2 CD44 CDH15 LGI2 GFRA1 ZNF319 RFX4 PDP1 ARHGAP26 LYPD6 EXPH5 HTR1D ASTN2 CYB5R1 SLC2A12 SYT1 PIK3R3 TRIM36 ACAT1 DYNC1I1 HS3ST3B1 SOX21 KDR TMEM158 MSS51 SCUBE2 SLCO5A1 IL36B KCNT2 SCN7A RBP1 TLL2 DDIT4L C1orf21 SERPINI1 UCP2 CENPF MAL SRPX DIRAS3 CNR1 RELL1 ADAM23 OCIAD2 IL7R FER1L6 KIF21A AKNAD1 FERMT1 IGFN1 APOB TTLL7 MAN2A1 EIF4EBP2 UGT3A2 KRT15 E2F1 HEY1 FRMD5 PROX1 PRODH GC FRY CA7 SPARCL1 ELL2 CRACDL ABLIM1 DLL1 SLC17A7 GLRB TRAPPC3L PALD1 ARHGAP20 LCNL1 NEDD9 SATB1 RAB30 FZD6 NUP93 LRRC8B ANTXR2 APCDD1 MUC20 REPS2 PIK3AP1 B3GALT2 GATM GCOM1 TMEM35A HES6 TFDP2 LOC728392 PPP2R2B PCOLCE2 ODC1 LEFTY2 MGARP EFR3B NEDD4L BTG2 KIF13B TMCC2 NIPSNAP3A GALNT18 SEPTIN7 EFCAB13 TAGLN3 CDON GADD45G EXTL3 CAMK2N1 FAM24B B3GNT5 GPM6B CHRNA1 QKI ZBTB18 EXO1 ZNF385B LRRC4 ENTREP1 BZW2 CHRM1 CCL2 ATOH8 SHC3 RASL11B BAALC CMTM7 HMGB3 ITGA9 RBM24 SHOC1 ANGPT2 TPD52 LRRN1 CSRP2 DIPK2A RGS2 FGF14 RAPGEF5 DRAXIN PI15 COL16A1 NES RETSAT LRP12 SOX6 SCN8A TRMT9B MEGF9 FNDC5 DHCR24 ESCO2 MANSC1 SOX4 GDA ADAMTS9 TMEM212 TPST2 RARRES1 RNF207 CALHM4 FGFBP3 OMG KDM1A SCG2 DUSP16 ANKRD36 FXYD6 RASD1 CHST7 IGF1 NNAT SOCS1 PTPRE GLYATL2 F5 SEMA3D MKI67 CEMIP2 TRIL ACTG2 SLC22A3 PPP1R3B CMYA5 TUBB2B EZR FRAS1 NINL ARMH4 ZDHHC22 KLHL41 BCL6 CCND2 HGF LIPA SULF1 GGH SLC6A1 MAP2 SYTL3 STMN1 MIB1 PPP1R16B MUSK TSPAN33 UBASH3B DNHD1 GLUL EDN1 RNF144A

Column: NIHMS77628-supplement-Supplementary_Table_1.xlsx-Ascl1-D7-id
Caption: both at 2 and 7 dpi (Fig. 1c and Supplementary Fig. 1a, e and **Supplementary Table 1**)
Genes (257): BCR C7orf57 ACTC1 SYNE2 TRIM16 ZBTB18 FOXL1 SLC25A37 SLC47A1 ADAMTS12 PTPRU SCG2 HSD11B2 TMEM171 RASL11B ESYT3 HES6 ANKRD10 BHMT2 FNDC5 CABLES1 NTRK1 ID2 CLSTN2 KCTD19 SLC13A4 ADAMTS14 ITIH4 DNAJC6 MAN1C1 GABRA3 ST8SIA2 PROX1 UNC5A NCKAP5 DLL1 PI15 KANK4 NEFM FAM43A SLC6A17 SLC22A6 NDST4 RASL11A MAPK4 CCDC178 LAMA2 FAM174B LRRN1 CACNA1A TNFRSF18 SPIN4 DLL3 TPPP SLC22A8 MYRIP ADIRF C11orf87 PTGIS GSG1L CAMK1G GOLM1 GCOM1 BMP6 ADAMTS8 SPON2 ABCA9 FAM13C DYNC1I1 PLCL1 NNAT SRCIN1 FRMPD1 CTTNBP2 COL21A1 CHAD ATP1B2 SFRP4 TPD52 ATP2A3 FER1L6 EFR3B FSTL4 FMO3 IP6K3 CHST9 DES SGK1 CD24 RANBP3L ATP1A2 RNF144A SOX13 HS6ST2 REPS2 CORO6 ACSF2 GPRC5B SLAIN1 KDR ANKRD1 SLC26A4 SLC26A2 SLC16A6 SERPIND1 PTPRE AGTR1 TRPV2 SOX9 KCNA2 FBLN7 KRT15 UBD MOB3B SSTR5 SLC38A3 ARMH4 VCAN SLC6A13 SNAI2 DTNA BMP2 KCNIP3 BCL7A NTRK2 ATOH8 MSMP TENT5C RFTN2 DCHS2 ELFN2 C14orf132 SEMA6B SCN7A DLL4 THSD7A GASK1B DCDC2 EGFL6 CLDN5 SECTM1 TMT1B LYPD6 LFNG FAT3 FMO2 CBFA2T3 KCTD16 CCKBR SOX21 RGL1 CHRNA1 B3GALT2 SULF1 NES NPNT RERG INSRR ARPP21 ID1 LMCD1 MUSTN1 MICAL1 CDC42EP1 BAALC TBC1D4 FAM20A NCAM1 CMYA5 LRRC8B CRHBP FGFR2 MLPH FAM110B CSMD2 CDKN1C SLIT2 SYTL5 PTGFR DPP4 IGSF10 SEMA6A SLC41A1 ZNF711 PADI2 FAM222A RASAL2 ILDR2 RBP1 SYTL3 ENC1 CPPED1 PTGDS LRRC4 HEY1 SLC22A31 TMEM132B SYT9 ASCL1 SLC7A8 SLC16A9 BHMT AKAP19 LRRC15 RORA NKX3-1 TP53I11 P2RX5 KIF1A CDH15 BHLHE41 P2RY14 IFI44L BMF IQSEC1 ZDHHC22 PLTP MAMDC2 LIPG TAGLN NOTCH1 TIAM1 B3GAT1 MEGF10 KLHL41 P2RX6 STOML3 SLC6A1 ALDH1A3 FXYD6 TMEM164 NETO2 ADAMTS9 NFASC UBE2QL1 SORBS1 SLC6A12 TGFB3 GLDN ANGPTL5 SOX4 MARCHF4 SERPINI1 COLEC12 LCNL1 EHD3 MSTN TNFRSF11A GHR ACOT11 SERPINF1 SLC30A10 DCDC1 NREP CHRM1 P2RX2 CIT

Column: NIHMS77628-supplement-Supplementary_Table_1.xlsx-Sox2-D7-id
Caption: both at 2 and 7 dpi (Fig. 1c and Supplementary Fig. 1a, e and **Supplementary Table 1**)
Genes (160): PRKD1 E2F1 SCUBE2 CSGALNACT1 SOX1 ADAMTS14 COL2A1 MCOLN2 PEG10 CTHRC1 MYBL2 GABRA3 TAGLN3 MERTK HES6 TRABD2A ZMAT4 CALHM4 SACK1D OSBPL6 CHST2 DUSP4 SOX2 CXCL1 ZBED2 IGF2BP1 FOXL1 ADAM23 VWA5B2 WNT2 SOX21 MYO1D NRG1 SERPINE1 EFR3B IGF1 KIF21A SMPD1 B3GALT2 SLC25A30 STOML3 ZNF521 PTGS1 HEY1 LCTL SPP1 ITGA9 PMP2 LRRC4 NPPC CDS1 SPARCL1 ABCA13 GLYATL2 ST8SIA5 TNN ADD2 MITF SOX5 ACTG2 LEFTY2 PENK CD83 CCDC184 C5orf22 UBD UNC5D TRPM3 CHST7 SDK1 TMEM132D PLCH1 PROX1 PI3 CACNG4 LRRN1 GPC4 COL4A1 CILP NECAB1 RRAGD CLSTN2 SLC7A4 CXCL8 PDGFB ZNF608 NTNG1 CMYA5 MFHAS1 LRRC8B GBP7 DRAXIN SFRP4 MARCHF4 ERG B3GAT1 NES IFI27 MAP1LC3C NRCAM CCL2 SERPINE2 FBN2 KIRREL3 EGR2 IL7R GALNT5 GDA LGI2 HS6ST2 CNTN6 MME RGS9 EDN1 P2RY14 SLC34A2 EREG INHBA UBASH3B CNR1 HBB MCOLN3 LIPG RGCC CXCL6 DIRAS3 DNER ARHGAP26 ENC1 MXRA5 LRP4 PCOLCE2 GRPR RTN1 KCNN3 LIX1 ELOVL2 APCDD1 PVALB LAYN UNC79 SYT9 PI15 TRAPPC3L LAMC2 ARMH4 ST18 MOB3B LONRF2 PRSS12 GNG2 DKK1 ATRNL1 PGM5 ZNF436 DTNA CGN LOX KCNG1 NPTX1

Column: NIHMS77628-supplement-Supplementary_Table_1.xlsx-AS-D7-id
Caption: both at 2 and 7 dpi (Fig. 1c and Supplementary Fig. 1a, e and **Supplementary Table 1**)
Genes (741): CDH3 OXTR SPPL2B CDS1 SPP1 ZNF521 SPARCL1 TOX3 EIF4EBP2 MEGF11 RARRES2 CSRP2 UBE2QL1 TROAP LANCL2 IGFN1 ITGA9 MAP2 SCG2 TMEM131L CACNG4 SERINC5 MAMDC2 RASSF4 PRUNE2 CDH1 PIK3R3 GDA CD83 LRP4 GALNT18 ANKRD33B GPC4 MICAL1 CDK1 C5orf22 MPZL2 ZNF423 FER1L6 SLC6A1 TTYH2 CCNG2 GPD1 SOX2 CAMK2N1 DIPK2A ZNF711 UBASH3B HES5 PTGFR CERK FAM13C ARHGAP32 TRPM8 KNL1 NBPF14 NUAK1 FGFBP3 TMEM164 CA2 LZTS1 ANKRD1 SLC35F1 PLCH2 EMP1 RFX4 MAPK4 CCND2 CTNND2 CSGALNACT1 FBXO43 PPFIBP2 ADD2 COL4A1 PGM5 TRIM36 CCL2 ALDH1A1 PIK3AP1 TMEFF2 PREX1 KCNQ3 ANGPTL1 CEMIP2 MYT1 BMP2 MEX3A PLXNC1 KLHL41 BCL11A SHTN1 PCDH18 SERPINF1 KIF1A TAGLN3 CAMK1G IP6K3 ALDH4A1 OSBPL6 GLYCTK RERG PDGFRL MYBL2 ADGRV1 PKIA DUSP16 INSM1 FXYD6 CRYBB1 FAM111B PRSS12 GPM6B TMEM47 NCAM1 CTXN3 LCAT INA FZD3 TAGLN SOX6 AZGP1 TUBB2B NHLH2 DLX5 BTG1 NECAB1 NCKAP5 EPHB1 GAD1 TESC CENPF DKK1 BSN DTL SCN3A DCX CPNE8 DCHS1 CD34 PHC2 NEDD4L SLC22A15 TUBA1A PAK3 DUSP4 FXYD5 TFAP2A GNG2 PMP2 NPTX1 CYP4B1 INAVA RTL5 PLXNA3 MOB3B DPYSL4 BCL6 AFAP1L1 IQGAP3 CHRNA6 DPYSL3 ZBTB18 UPP1 TENM4 MFNG FHOD3 TRIM16 TOP2A TMEM108 TPPP MBOAT1 PSD3 ST8SIA5 RGS2 BUB1B MFSD2A RASL11B CHRNA1 LRRN1 PFKFB3 IRAG2 ST18 RCOR2 COBL MYCL CIT QSOX2 PCBP4 HPS1 APC2 IFI6 VASH1 NETO2 RGS16 GPR155 RETSAT KCNIP3 SLC22A6 TMT1B MAP1A UHRF1 FNBP1L C14orf132 BMP6 ADAMTSL4 FSTL3 TRABD2A HES6 PPP1R3C PHLDA1 SRPX2 ABAT B3GALT5 SRGAP3 MAP2K1 SCN8A RNF144A TNFRSF11B CDH15 ACTC1 SPSB4 MMP19 ARX TENT5B P2RY14 SBSPON PI15 SOX13 TMCC2 PPP1R16B LAYN ITPR1 BAALC SEZ6L CFH B3GAT1 ADRA2B SHCBP1 MYH7B BEST3 NEDD9 TMEM121B PDGFD PPM1L RFLNB SACS NAV2 GALNT7 SEPTIN11 PTPRD MYH2 LAMP5 RNF24 IFITM2 FRMPD1 ZSWIM6 ESCO2 LOC728392 NNAT ABCA13 NBEA DRP2 IFIT1 ADCY1 PRAG1 IGDCC3 ONECUT2 GLDN CD24 RGMB SMOC1 SLPI MTURN LIPG DYNC1I1 MYO1D SLC38A3 SOX1 TINAGL1 PDE4D H2AC16 ZNF462 GPR39 KDM7A TRPM3 MX1 LRRTM3 KIF14 CYP4X1 PXYLP1 MTSS1 NDST4 TES CHST7 PIP5K1B CCBE1 GLRB KIF4A KRT15 CECR2 SYT2 SIPA1L2 LFNG GRIK2 SLC67A2 SCUBE2 SLC1A3 SOX21 TPPP3 MPPED2 DYSF AFF2 HS6ST2 PLP1 TSPAN11 EXO1 NRCAM MEIS2 DRAXIN UGT3A2 KIRREL3 ZC3H12C ISL1 COLEC12 IGF1 ZNF608 DLL3 MIB1 EGR2 RASD1 SYT9 CLEC3B GALNT3 C7orf57 DES HID1 SYT6 MCUB MARCKSL1 UNC79 PITPNM3 C12orf75 HMMR COL4A6 ARHGAP26 DNAJC6 RELL1 LIX1 CHD7 PPP1R14A ANK2 GSG1L SLC34A2 CXCL6 PTPRZ1 THSD4 UNC5D SRCIN1 SPOCK2 SBK1 SLC16A7 MSI1 ETV1 ZSWIM5 SH3BP4 PLEKHG1 LGR4 SATB1 KANK4 PROKR1 DLG2 FMO2 PRKX SMS KIF21A ENC1 WHRN TMEM132D FBXO10 KIF13B TRIM9 CDON SDK1 CLSTN2 DDR1 SOX4 KCNA1 ATRNL1 GPRC5B HOMER1 HSPB6 QKI MGP TMEM158 CYB5R1 CYFIP2 HEPACAM2 HAS2 KCTD13 FNDC5 HS3ST3B1 B3GALT2 EGFL6 TMEM132B BMX NHLH1 MYB CA7 PDE1A CALHM4 COL2A1 MLLT11 FRAS1 ADAM23 ITGBL1 MEGF9 TCF12 EXTL3 NELL2 WNK2 BRS3 DNER TUBB3 DCN ARPP21 RGS5 INKA2 SLC4A8 MAP4K4 CACHD1 GABBR1 PDGFB RASGRF1 TMEM132A CHRNB2 RAET1E SLC6A6 PTGS1 APBA2 AXIN2 CFAP91 AIF1L DDC BST1 TMEM35A KDM6B CORO7 PROX1 FRMD5 H3C2 RHBDL3 SYT1 TPST2 MBNL3 KDR RDH10 POU2AF3 FAT3 FAM222A DLK1 CLEC1A RRM2 DLX1 ECRG4 DIRAS3 TRIT1 ITGA7 EDN1 NKAIN2 LYPD6 SSUH2 ARHGAP27 SEMA6A PCDH10 COL18A1 FBXW10B LUM LRP12 CDCA7 SLC6A13 SYNE2 CHN2 LRRN3 GATM GADD45G SPECC1 TRIL AVIL BCL11B CSMD2 CCNB2 PRSS3 SFRP4 ACTG2 CHST9 RRAGD FRMD3 PCDH19 TNN VWA5B2 EML6 STAC LPAR2 KIF5C STOML3 PLXNA2 SEMA4D SHISAL1 KALRN ERO1A E2F8 IFITM3 FABP3 ANKRD35 MECOM MFHAS1 HSD11B2 RFX3 FANCI TLL2 SALL1 MFAP3L TUBB2A STARD9 SPON1 CMYA5 PTTG1 DUSP10 DUSP6 IGFBPL1 BTG2 SLC6A12 CKB FSTL4 CRHBP PEG10 F2R APCDD1 PAK1 MOXD1 CTTNBP2 ADIRF TFPI2 NAAA DTNA ANTXR2 FREM2 GASK1B CNR1 DDIT4L HS3ST1 MCM10 ASPN CCDC184 C1orf21 SPAG5 DLX6 TFDP2 EBF2 PTF1A ABCB4 PPP2R3A GCOM1 TTYH3 POU2F3 LRIG1 SLC6A8 GALNT5 SORL1 SLCO5A1 KCNH1 SLC25A30 FAP IFITM1 ZMAT4 GNAO1 CBFA2T3 GRK3 NES PGBD5 PTPN1 CCDC190 MYOC ATOH8 NBPF10 ANGPT1 ABCA9 LRRC4 ADA INPPL1 GABRA3 PLCG2 FGL2 LEFTY2 DLL4 TTLL7 ID2 DKK2 KIF3C BICDL1 PLEKHA7 CCDC88C LRRC8B CTHRC1 EFR3B DCDC2 KCNIP1 DOCK10 SYTL3 STUM CLEC4F MAP1B LSMEM2 PTPRO TRIM62 PLCH1 MSTN ZDHHC22 TFAP2B SLC22A23 REPS2 NIN IL7R PTPRE GPC2 KRT18 SLIT1 ASCL1 MEGF10 TM4SF1 INSRR ARK2C WNT5B AUTS2 SHROOM3 GMIP ABLIM1 SPRY4 DLX2 MYO10 ARHGAP9 NOTCH2 KIF17 NFATC2 RBP1 LRRC15 CENPU HEY1 PERP ST6GALNAC5 GLYATL2 MKI67 IGFBP3 PRKD1 COL4A2 TIMP4 PRMT8 CDC50B LGI2 ADAMTS14 TBX3 CEND1 ITM2A SYTL4 FRY MMD LAMA2 JAKMIP2 PBK CNTN6 RNF122 ELAVL4 PLCXD3 GDF11 NTRK1 FAM171A1 SEMA6B ARMH4 MAL2 SLC16A9 VIT NTRK2 SYT17 SLAIN1 VWDE LRCH2 SHISAL2B TRAPPC3L SRGN CAVIN4 VASH2 RASGEF1B CBX2 OMD CNTNAP2 PKD1L3 HTR1D DIPK1A CLDN5 CCDC112 TPM3 DLGAP5 MARCHF4 IL18 TIAM1 ADAMTS9 PACC1 APBA1 TMEM255A FOXL1 STMN1 SOX5 YPEL4 ASXL3 DLL1 CDH7 RGS9 LPAR5 PCSK2 THSD7A SEPTIN3 KCNN3 NEUROG2 HJURP RGS4 GALNT17 CD274 SEZ6 MAN2A1 ABCA5 BUB1 BRSK2 ID4 NRG1 CPED1 UBD MATN2 TSPAN33 ANKRD34A HELT SCD5
